Paper: PMC4347404
Source: Rummagene, which extracts columns of genes from supplementary tables. Genes are given as human symbols even where the study used another organism, and not in the table's order.

Column: v1.xml-Table_2-ALDH_isozyme_s
Genes (6): ALDH1A1, ALDH8A1, ALDH1A3, ALDH1A2, ALDH2, ALDH1B1
